Paper: PMC12380594
Source: Rummagene, which extracts columns of genes from supplementary tables. Genes are given as human symbols even where the study used another organism, and not in the table's order.

Column: 41375_2025_2670_MOESM2_ESM.xlsx-Table_S6_5AZA_Human_GEMINI_WES-Hugo_Symbol
Genes (767): AASS, ABCA1, ABCA2, ABCC12, ABI3BP, ACKR2, ACTBL2, ACVR1B, ADAMTS14, ADGRA2, ADGRB1, ADRA2C, AFAP1, AGFG2, AKR1C1, AKT1S1, ALDH16A1, ALG1, ALOX15B, ALPK3, AMBN, AMD1, AMELX, AMER2, AMHR2, AMIGO3, ANAPC2, ANKRD13D, ANKS1A, AP1M1, AP3M1, APBB3, APC2, ARAP1, ARC, ARHGAP24, ARHGAP35, ARHGAP45, ARHGEF35, ARK2N, ARL2BP, ARMC2, ARMH3, ASAP1, ASIC4, ASPM, ASPRV1, ATAD5, ATCAY, ATP7B, ATRN, AVL9, B4GALNT3, BACE1, BAHD1, BCAN, BCAR1, BCL11B, BCOR, BDKRB2, BECN1, BEND2, BMI1, BOD1, BPNT1, BRSK1, BSX, C12orf56, C12orf57, C16orf95, C1QB, C2CD4A, C4orf36, CA8, CABCOCO1, CABP2, CABP5, CACNA2D1, CACTIN, CAD, CADPS2, CAPN8, CARMIL2, CCDC14, CCDC154, CCDC172, CCDC180, CCT8, CD1B, CD244, CD300A, CDAN1, CDC5L, CDH10, CDH18, CDHR5, CDS1, CEBPD, CELSR2, CELSR3, CENPE, CERS2, CERS4, CFAP61, CFH, CHODL, CHRDL1, CHRM3, CHRNA3, CHRNG, CHST1, CHSY3, CIP2A, CIROZ, CLCA2, CLCN6, CLCNKA, CLEC14A, CLEC7A, CLUL1, CMIP, CMTR1, CNKSR2, CNOT7, CNTN2, COG5, COL13A1, COL18A1, COL24A1, COL3A1, COL4A1, COL4A2, COL4A4, COL4A5, COL5A3, COL6A1, COL7A1, COL8A2, COP1, CPLANE1, CPNE8, CRACR2B, CREM, CRISPLD1, CRLF1, CROCC, CRTAC1, CRYAB, CSAD, CSMD2, CTSF, CUX2, CWC22, CXADR, CXCR2, CYBRD1, CYP4F11, CYP8B1, DBR1, DCAF12L2, DCHS1, DCT, DDX51, DDX55, DEFB114, DENND5B, DGKA, DHH, DHX16, DHX40, DIDO1, DIP2B, DISC1, DLC1, DLG2, DLL3, DMD, DMKN, DMXL2, DNAH6, DNAH7, DNAJC13, DNASE1L2, DOC2A, DOP1A, DORIP1, DOT1L, DPY19L3, DRC4, DRD2, DUS1L, DYNC1I1, DYNC2H1, DZIP1, E2F8, EBF3, EFCC1, EFR3B, EGR4, EHBP1L1, EMC7, EML6, EP400, EPB41L2, EPHA6, EPHA8, EPYC, EQTN, ERO1B, ERP44, ESPNL, ETV1, ETV6, EZH1, FAM124B, FAM171A2, FAM3D, FBN1, FBXL8, FBXO27, FBXO46, FCGRT, FGD2, FIGN, FKBP8, FLNA, FNDC3B, FOXA3, FOXD2, FOXK2, FOXN1, FRAT1, FREM1, FRG2C, FRMD1, FTL, FUS, FZD10, GABARAPL2, GABRP, GALNT16, GAMT, GAPDH, GAREM2, GDF1, GFOD1, GGA1, GGT6, GJB1, GLB1L, GLDN, GLI3, GMIP, GOLGA6L9, GOLGA8S, GPD1L, GPHN, GPR179, GPR4, GRIK4, GRIN3B, GRM8, GSDMC, GSE1, H2AC25, H2AX, H2BC3, HAPLN2, HDAC7, HDAC9, HECW2, HELB, HELZ2, HIC1, HIF3A, HIRIP3, HMCN2, HNRNPD, HNRNPF, HNRNPM, HOGA1, HOXD11, HPCAL1, HS3ST4, HSD17B6, HSF2, HSPA8, HTR1A, IBA57, ICE1, IER5, IFFO1, IFT140, IFT172, IGF1, IGFBP2, IGFBP5, IGSF9B, IL23R, IL31RA, IL7, IMPG2, INF2, INKA1, INO80E, INPP5D, INSYN1, IRX2, ITGA10, ITGAM, ITGAV, ITGBL1, ITK, ITPR3, JAKMIP3, JMY, JSRP1, KANK3, KAT6A, KBTBD11, KBTBD3, KCNB2, KCNC2, KCNK16, KCP, KDM6A, KIF11, KIF19, KIF26A, KIF6, KIF7, KITLG, KLF5, KLHL18, KLHL20, KLHL34, KMT2A, KNTC1, KRT7, KRT83, L3MBTL3, LAIR1, LCE2B, LEO1, LFNG, LIN28A, LMTK2, LMTK3, LOXHD1, LOXL2, LRCH2, LRP10, LRP1B, LRRC7, LRTM3, LSMEM2, LTBP1, LY96, MAEL, MAFK, MAP2K2, MARF1, MARK4, MATN2, MATR3, MBD6, MBOAT4, MCF2L2, MDC1, MDM4, MEIS3, MERTK, MET, MGAT4D, MIPEP, MLLT10, MLLT6, MMP9, MOCS1, MPEG1, MRS2, MS4A12, MSR1, MTCL1, MTIF2, MTM1, MUC5AC, MUL1, MYCN, MYCT1, MYH11, MYL6, MYO15A, MYO15B, MYO16, MYO18A, MYO5B, NAB2, NAV1, NBEA, NBEAL2, NBPF11, NBPF3, NECAB3, NEURL1B, NFATC3, NFXL1, NHERF2, NHLH1, NHSL3, NKX6-2, NLN, NLRP5, NOTCH3, NOVA2, NOXA1, NPC1L1, NPHP1, NPM1, NPTX1, NPY, NRF1, NRG1, NRN1L, NRXN1, NSUN2, NTN4, NTRK2, NUAK1, NUP210, NUP210L, NUPR2, NUTM2G, OR11G2, OR1E2, OR1J2, OR2L3, OR4B1, OR4C3, OR52R1, OR5P3, OR8B2, OSBPL6, OSBPL9, OSCP1, OTOP2, OTUB1, OTUD4, OTX1, OVGP1, P2RY11, PABPC4, PALM2AKAP2, PAN2, PAPLN, PAPPA, PARP10, PCDH10, PCDH17, PCDH19, PCDH7, PCDHA1, PCDHGA3, PCNX1, PCNX2, PCSK1, PCSK4, PDE4A, PDE7B, PDGFRB, PEAK3, PENK, PEX1, PEX11A, PGBD5, PHACTR2, PHRF1, PHYH, PIANP, PIAS4, PIF1, PIK3C2B, PIP4K2A, PIP5K1C, PITX2, PKD1L2, PKP2, PLCH1, PLCXD3, PLEKHG7, PLK1, PLPPR3, PLXNA1, PNP, PNPT1, POLD4, POLR1B, POLRMT, POMGNT1, PON3, POTEF, PPFIA2, PPP1CC, PPP1R13L, PPP1R37, PPP2R5B, PPP5C, PPRC1, PRAME, PRDM10, PRDM16, PRICKLE1, PRICKLE2, PRKAB2, PRKD2, PRKDC, PRMT5, PRPF39, PRRT1, PTCHD4, PTK2B, PTPA, PTPMT1, PTPN6, PTPRA, PTPRD, PTPRF, PTPRM, PTPRQ, PWWP2B, PXDN, PYM1, RAB28, RAB2B, RABEP2, RAC1, RAD23B, RAD51B, RAI2, RALGDS, RASGRF2, RASGRP1, RAX, RBM12, RBM12B, RBM41, RBMXL2, RDH16, REPS2, RFPL4AL1, RGS22, RILP, RIMS1, RIT1, RNF125, ROBO1, ROBO2, RP1, RPGRIP1L, RPH3A, RPL10, RPL11, RPL35A, RPS15, RPS19, RPS26, RPTOR, RTF1, RTN4RL2, RUNX1, RXRA, SACS, SALL3, SAMD4A, SAYSD1, SCAF1, SCN2A, SCRT2, SCUBE1, SCUBE2, SDHC, SDK1, SDK2, SEC16B, SEC24A, SEL1L3, SEMA3C, SEMA3D, SEMA6C, SENP5, SEPTIN8, SF3B1, SF3B4, SGCZ, SGPP1, SH3BP2, SH3PXD2A, SHF, SIAH1, SIX6, SKIC8, SKOR1, SLC12A9, SLC16A2, SLC16A6, SLC22A17, SLC23A3, SLC27A2, SLC29A4, SLC2A1, SLC35G4, SLC37A3, SLC38A7, SLC3A2, SLC52A3, SLC6A14, SLC6A19, SLC8A1, SLC9B1, SLIT3, SLITRK5, SLK, SMARCA5, SMURF1, SNAP91, SNAPC3, SNED1, SNX19, SOD3, SORBS1, SORCS3, SOX17, SOX18, SOX9, SPEG, SPEM2, SPG11, SPTB, SRRT, SSH2, ST8SIA2, STAB1, STAB2, STON2, STXBP5L, SUZ12, SWAP70, SYCE2, SYDE1, SYS1, SYT9, TAF5, TAMALIN, TARDBP, TBPL1, TCEA3, TCERG1L, TCF4, TCP1, TCP11, TEAD1, TENM2, TENM4, TEX11, TFAP4, TFDP3, THAP8, THOC2, TJP1, TKTL2, TLK1, TMA16, TMED2, TMEM128, TMEM132E, TMEM179B, TMEM200C, TMEM239, TMEM65, TMPRSS4, TNFRSF10A, TNFRSF14, TNFRSF6B, TNRC18, TNS1, TOM1, TOR1AIP1, TPTE, TRA2B, TRHDE, TRIM45, TRIM47, TRMT44, TRPM8, TRPT1, TRRAP, TTC28, TTC39B, TTLL13, TTLL2, TUBB, TUBB4A, TYRO3, TYW1B, UBE2D2, UBE4B, UBTD2, UFSP1, UGGT1, UGT2B4, UGT8, UMODL1, URB1, USHBP1, USP19, USP6, UTS2, VAT1L, VGLL3, VPS37D, VPS51, VWC2, VWC2L, VWCE, WDR27, WDR87, WNT8A, WRAP53, WTIP, XPR1, YWHAQ, ZAR1L, ZBTB2, ZBTB20, ZBTB26, ZBTB42, ZBTB46, ZFHX4, ZFP36L2, ZFR, ZFYVE16, ZGRF1, ZIC4, ZNF175, ZNF2, ZNF205, ZNF212, ZNF407, ZNF414, ZNF43, ZNF445, ZNF518B, ZNF592, ZNF596, ZNF644, ZNF654, ZNF76, ZNF768, ZNF773, ZNF783, ZNF799, ZNF831, ZNF852, ZSCAN4, ZSWIM5, ZSWIM9, ZYG11A

Column: 41375_2025_2670_MOESM2_ESM.xlsx-Table_S7_DAC_Human_GEMINI_WES-Gene_Name
Genes (251): AARS1, ABCA2, ABCA7, ABCB6, ACLY, ACP1, ACTR2, ADAM21, ADGRA2, ADGRB2, AGMAT, AHCYL1, ALK, ALPK3, APC2, APOBEC2, ARHGAP26, ARHGDIG, ARHGEF17, ARHGEF2, ARMCX6, ATN1, ATP6V0A4, ATRIP, BAZ2A, BCAS3, BHLHE22, BRINP3, CACNA2D3, CALR3, CAMSAP1, CAPNS1, CC2D1B, CCDC116, CCDC30, CD6, CDHR2, CDKN1B, CENPB, CEP152, CISD2, CLCN4, CLOCK, CLSTN1, CNTN1, COL4A6, COMMD10, CP, CROCC, CTH, CYP26A1, DDX11, DEK, DENND4B, DIAPH3, DOK3, DSCAML1, DSG3, DYRK3, ECEL1, EIF3B, EPN3, ERVV-1, EXT1, FAM120A, FBL, FBXL17, FBXW10B, FBXW7, FER1L6, FLNC, FRG2C, FRMD1, GABRR1, GALNT17, GALR1, GARIN4, GAS2, GCLM, GEMIN8, GGCX, GLB1L3, GLDC, GLG1, GLRB, GOLGA6L2, GPR21, GPR32, GPR39, GRIA3, GTPBP4, GYPB, HERC5, HIF1AN, HNRNPA0, HNRNPL, HOXA13, HOXB3, HR, HSD17B4, HSF1, HSPA9, IFNA7, INTS11, INTS5, ISM2, ITGAV, KANK3, KANSL2, KCNN3, KIF14, KIF21B, KL, LAMC2, LCE1D, LIMD1, LINGO2, LMAN1L, LMX1A, LMX1B, LONP1, LRFN3, LRIT3, LRP11, LRRK1, MALRD1, MAN2A2, MARVELD1, MDM4, ME1, MEOX2, MICAL3, MIDEAS, MPEG1, MUC1, MUC16, MYLK3, NALCN, NALF1, NBPF11, NCAN, NCOA6, NELL2, NFIX, NLRC4, NPIPB3, NRG3, NRXN2, NTMT2, NTPCR, NXPH2, OBSCN, OR10Q1, OR2AK2, OR5D16, PANX2, PAPPA2, PARP4, PAWR, PBX4, PCBP2, PCLO, PCSK4, PHC2, PHLDB1, PHOX2A, PIGB, PLEKHB1, PLXDC1, PLXNA3, PLXNB3, PLXNC1, POLRMT, POR, PPIL6, PPP4R3B, PRKG1, PRND, PSPH, PTBP2, PTGR3, PTPN22, PTPRR, RALGAPA1, RBMXL3, RCOR2, RELN, RFLNA, RIOK1, RNF224, RNPEPL1, RPL3, RRP1B, RRP7A, RUNX1, RYR2, SCLT1, SCN11A, SEC14L2, SELENOP, SHANK3, SIL1, SKIDA1, SLC25A12, SLC25A20, SLC35E2B, SLC9A7, SLIT2, SLX9, SMAD9, SOWAHB, SP1, SPANXB1, SPECC1L, SPHKAP, SRGAP2C, ST18, STAB1, STK11IP, STK25, SYMPK, TAF10, TASP1, TCIRG1, TENM1, THUMPD2, TMC1, TNFAIP2, TNNI3K, TP53BP2, TRIM54, TRIM62, TRIM8, TRPA1, TYRO3, UAP1L1, UBA52, UBQLN4, UCKL1, UNC93B1, USH1G, USP15, VLDLR, WASHC1, XDH, XPO5, ZBED3, ZCCHC2, ZFR, ZNF839, ZNF841
